Paper: PMC5722529
Source: Rummagene, which extracts columns of genes from supplementary tables. Genes are given as human symbols even where the study used another organism, and not in the table's order.

Column: oncotarget-08-96865.nxml--Name; oncotarget-08-96865.nxml--Expanded_Name
Caption: Comparing LCC**1**  Genes and metabolites from integrated network (Figure 1C)ESR1LGALS3KITLGSOCS3EGR1IL1R1ABATSTC2ABCG2LFNGABCC3ERBB4EDN1SLC12A2GHRDLK1CD36LGALS3BPAOX1SLC7A11GNAI1EGR3RUNX2CYP2B6DUSP4HPGDGRM7PTGS1PTGS2Docosapentaenoic acid (22N-6)8;11;14-Eicosatrienoic acid5;8;11-Eicosatrienoic acidLysinePyroglutamic acidProstaglandin E13,14-dihydro-15-keto PGF2aProstaglandin D1N-Methyl-D-Aspartic acidL-2;3-DihydrodipicolinateLysoPE(16:0/0:0)LysoPC (17:0/0.L-valinealpha-(methylamino)isobutyric acidbetaineglutamateLysoPC(17:0)hydroxybutyrateHypotaurineEndothelinEstradiol
Genes (29): PTGS2, GHR, ABCC3, CD36, CYP2B6, SLC12A2, EDN1, IL1R1, STC2, AOX1, PTGS1, GRM7, EGR1, ESR1, ERBB4, HPGD, SOCS3, ABCG2, DUSP4, LGALS3BP, GNAI1, EGR3, DLK1, LGALS3, LFNG, ABAT, RUNX2, KITLG, SLC7A11
